Paper: PMC10037854
Source: Rummagene, which extracts columns of genes from supplementary tables. Genes are given as human symbols even where the study used another organism, and not in the table's order.

Column: 13023_2023_2660_MOESM3_ESM.xlsx-Sheet1-Table_S2_The_forward_and_reverse_primers_for_qRT-PCR
Caption: using the 2−ΔΔCt method. Detailed sequences information is shown in Additional file 3: Table **S2**  Additional file 3: The forward and reverse primers for qRT-PCR
Genes (6): GAPDH ITGA6 CTSD CASP1 TNFSF10 CCL2

Column: 13023_2023_2660_MOESM2_ESM.xlsx-Sheet1-Unnamed_2
Caption: associated with autophagy (http://www.autophagy.lu/). Detailed database information is shown in Additional file 2: Table **S1**  Additional file 2: Human autophagy database
Genes (221): FKBP1A GOPC BNIP3 FAS SAR1A RAC1 CASP1 TNFSF10 DNAJB9 IL24 SIRT1 PIK3R4 GABARAPL2 DRAM1 PEA15 TUSC1 ITGA6 VAMP7 CDKN1B CFLAR RHEB ULK1 ATG14 PIK3C3 RELA ERBB2 TP53INP2 RAB24 PEX3 TP53 MYC ERN1 ATG9A RB1 MAP1LC3A DAPK1 ARSB BNIP3L ATG4C PRKCQ UVRAG CASP3 MBTPS2 EGFR HSP90AB1 EIF2AK3 CX3CL1 CANX GRID1 NLRC4 NPC1 GAA NRG2 ATG16L2 RPS6KB1 CCR2 FADD RAB5A WIPI1 AMBRA1 HDAC6 RGS19 HSPB8 CTSL RUBCN ATG4B CAPN1 WDFY3 SPNS1 TSC1 TP73 PELP1 DDIT3 EIF2S1 PPP1R15A BAX DAPK2 NAF1 PEX14 MAPK1 RAF1 ATIC BID TMEM74 ATG12 BAK1 DLC1 MAP1LC3B SIRT2 BIRC5 RAB33B PTK6 MAPK3 FOXO1 BECN1 ITGB4 BCL2L1 APOL1 VEGFA HSPA8 HIF1A CLN3 ATG101 ITGA3 CASP8 MAP2K7 RAB1A FKBP1B IKBKE CAPNS1 NRG1 MLST8 CTSD MAP1LC3C NFKB1 DIRAS3 PRKAB1 MTOR P4HB ERO1A PRKAR1A CHMP2B ST13 CDKN1A SQSTM1 ULK2 GAPDH ARNT PTEN CHMP4B EEF2 VMP1 DNAJB1 GABARAPL1 EIF2AK2 SPHK1 NRG3 ATG7 MAPK8IP1 RAB7A KIF5B ATG4D SUPT20H SERPINA1 NCKAP1 PARP1 NAMPT EIF4G1 BAG3 EDEM1 TSC2 GABARAP ATF4 ATG5 CAPN10 FOS ATG3 RACK1 IKBKB ATG4A ZFYVE1 STK11 LAMP1 ARSA NFE2L2 RB1CC1 IRGM VAMP3 ATG2A MTMR14 EEF2K WDR45B USP10 BAG1 BIRC6 HSPA5 TP63 HDAC1 GNAI3 IFNG ATG9B ATG2B NKX2-3 SESN2 FOXO3 SH3GLB1 BNIP1 KLHL24 PRKN ATF6 MAPK9 CALCOCO2 RAB11A NBR1 ITGB1 PRKCD CCL2 HGS CD46 GRID2 TBK1 BCL2 ATG13 LAMP2 WDR45 TM9SF1 ATG16L1 ITPR1 WIPI2 CTSB RPTOR EIF4EBP1 PINK1 CAMKK2 MAPK8 CASP4 CXCR4 CAPN2 ULK3 ATG10 CDKN2A

Column: 13023_2023_2660_MOESM4_ESM.xlsx-Sheet1-Table_S3_The_gene_sets_for_marking_28_immune_cell_types
Caption: et al. [42]. Detailed gene sets information is shown in Additional file 4: Table **S3**  Additional file 4: The gene sets for marking 28 immune cell types
Genes (767): TIMM13 FCGR2C ICAM3 FES GM2A LTC4S INPP5F UPK3A TREM2 VCAM1 AICDA RPS24 MICAL3 TOGARAM2 BCL2L1 HLA-E CBX6 GLS2 RAB1A RNF125 CCR9 CLEC17A FCN1 CSTB CDKN3 DGKH UBA52 BIRC3 TREML4 HEY1 FCAR SIGLEC8 CD14 CD36 PTGIR SLC18A2 LGALS1 CNPY3 RAE1 DRC2 PTGDR2 SELL HSPA6 S100A12 CD3D OFD1 CDC7 XPO6 TMBIM6 AQP9 SLAMF9 CD40 ZAP70 ALDH9A1 F11R ALOX15 SP100 MMP15 NIBAN3 DAPK1 NAA16 DAPK2 GPR25 ADCY9 IL17C FZD2 IFT80 FGF2 MARCKSL1 GDE1 CD2 EIF3M AIF1 IL17RC HS2ST1 IKZF1 RGS16 TNIP2 BIRC5 DDX17 METTL21A MC5R MICB CPA3 FGF18 CRTC3 TNFRSF1A STEAP4 AHSA1 NOL11 SELP CRTAM KLHL21 NRP2 RAET1E SPIB RUNX2 MS4A1 SIK1 BZW2 ALDH3A2 GZMK IL4R IL1RN IL17RA CCL26 NCAM1 BST2 HLA-DQA2 SAV1 ALDH1A2 TREML1 IL2RB FST TRADD GNG7 MFAP3L AKNA STAP1 DHFR SH3KBP1 CDC25C FCRLA MOCOS CD151 AIM2 SFXN3 TIGIT TNFAIP2 CLIC3 CD200 CXCR1 IL3RA IL26 CD180 CD6 IL10RB ASB2 NKG7 SIT1 B3GAT1 MYL6B CYP27B1 ADAM8 SIRPA CCR2 MSRB1 ACAP1 RNF141 DAB2 LRRC32 CLEC5A PLA2G4A BRIP1 CYLD SIGLEC5 CD33 FADD KIR2DS1 MRC1 CPM CEBPA ICAM2 EVI5 HVCN1 STAB1 ATP5F1B EXOC6 CLEC7A BST1 RUBCN ACTG1 CYTH1 SLC35B3 GASK1B RPS7 LAIR2 AHNAK CD27 CD300LF CD79B CDHR1 DAPP1 USP9Y FUT5 PDCD1LG2 TNFSF14 CD38 FCGR3A C1QC SLC25A37 CDH3 CSF2RA GMPR ANKRD22 GAB3 CD47 B3GALNT1 IGSF6 MAPK7 LONRF3 STX4 HLA-DPB1 BACH2 CCL3L3 IL5RA AXL ELMOD3 GLUD1 LCK CD109 TLR9 XRCC6 FPR2 THUMPD2 RALB MPL CENPF CD300E SORL1 C1orf162 BCL6 P2RY14 NUF2 FRAT2 ABCB1 AKT3 EXOSC9 FCRL1 RTKN2 DAXX ITGB4 CCR5 GEMIN6 SAMSN1 NCR1 ADA2 FABP1 LMNB1 LAMP2 GNAI1 ATM FERMT3 GPT2 CREB1 PDIA4 FCRL5 FKBP4 TMPRSS3 ACTN4 SIGLEC9 KIF11 CASQ1 SIRPG GZMA NME8 VNN1 RNASE2 C1GALT1C1 FCER1G KLHL7 ACADM CD59 AQP3 HLA-DPA1 TEX264 WNT5B ABCA1 EMP1 RDX F13A1 CD55 MDH1 CD86 DBNL GSTA4 KIR3DL2 ARL1 GPX1 FLT3LG ACP5 NRP1 CD22 FURIN HIGD1A DARS1 SIGLEC14 CD209 IVNS1ABP MS4A6A EZH2 GZMH P2RX5 CD19 CDK5R1 MS4A2 ISM2 RBMS3 CAVIN2 CD84 LCORL LILRA5 CSF3R CD160 STAT5B EMP3 HLA-DQA1 GNLY HLA-DOB LTK HNMT PTGER2 ITGA4 FCGR2B LDB3 DCAF12 SYNM UBD SLC7A7 KRT80 ST8SIA4 ETS1 PIK3IP1 FTL SIGLEC6 NCOA4 TBX21 B3GALT2 CFL1 ST3GAL6 CAMTA1 CD52 ERBB3 UPP1 ABCD1 GABARAP ADAMTS12 PLEK KIRREL3 ATIC CETN3 IARS1 P2RY10 GRIN1 DLL4 ADRM1 MMP12 GATA2 DNAJC12 CXCR6 COL23A1 DACH1 CNR1 KIR2DS4 TPK1 IL32 PDPN GZMM CHST15 SDCBP ITGA9 GBP3 UQCRB ADGRE1 SNURF KIR2DL1 CYBB BCL2 MMP25 ENTPD5 NR4A3 HAL CD37 PTRH2 CEACAM3 REPS1 PORCN AKR7A3 RPL37A CCNA2 CFLAR BLK IFI16 METRNL CSTA DLEU7 BTNL8 ZCCHC2 GUSB TRAF3IP2 OSBPL1A DYRK2 MINPP1 CDK5 CSF2 PARVG FCER1A EXO1 BCL11B TLR8 SPCS3 FGF7 CMA1 ASGR2 ANXA5 CD302 PDE4B IL17F HS3ST1 RHOA RNF128 CLEC10A CREB5 YBX2 SIGLEC1 CD8A IDH3A FCRL4 LST1 AMPD2 TSLP RRAGD SLA GPR65 IL34 ENG FUT4 CLTB CCT6B CCL20 CD300LB PNPLA6 MICA KIR2DL2 KLRG1 PHLDA1 RNASE3 ATP5F1A HSPB6 SELE S100A8 PRDX1 CTSG FFAR2 FOSB C1QB KIR2DS2 ASGR1 FASLG FOXP3 SH2D6 GPR27 AHCYL2 DPYD FCRL3 CDH2 CRYBB1 HOXA1 CD48 CR2 CHRM3 TFEC SLC6A4 IL23A IRF1 IL18BP SCG2 APOBEC3A GSS ITGB2 PKM TNFRSF17 KNTC1 CCL1 ALCAM MGAM NFATC2IP IFITM2 GATM TRAF1 FYN MAGED1 SERTAD2 GFPT2 PROK2 CAPG CSNK2A2 NCF1 STAT5A TIPIN FCRL6 SIGLEC10 C5orf15 ULBP1 PHRF1 ADAM12 CLIC2 DUSP2 NPL FCGR3B GATA3 ACTR3 ILDR1 RARA FCRL2 ANK1 PDE6C CCNA1 GRB2 DAB1 CD53 EIF1 ABTB1 VIM F12 CCDC88A HSD11B1 HTR2B GPR137B MMD KANK2 CD83 HDGFL2 KIR2DL3 ENC1 ITGAL ITGB1 CCNB1 CCL5 CNPY4 PKD2L2 PELO PDCD1 FCGR1A SMAD4 C1orf54 CD4 GPR18 SMCO4 RCSD1 CXCR2 NDUFB9 FUCA1 CCL18 EIF4A1 CNR2 IGF1 NTRK1 KDM4C KLF5 INKA2 NEFL LAMC1 ITK HUNK NCR2 ABAT CD101 FRMD4A FN1 MLST8 SIGLEC7 ESCO2 ATP6V1A LSP1 FCGR2A CD207 PDGFRL CTSS PRSS23 LILRB5 HSPA4 RAB27B UBASH3A PDCD6 TAL1 L1CAM LIPA CCR7 RETREG1 CYRIA AMT GPRC5C LRRC42 HDAC9 EGR3 CCL4 CCL14 IL17A STAC ENPP1 TACSTD2 TRAT1 BBS12 CFHR3 SLC15A3 CEACAM8 TMED2 CD7 FABP5 TOX4 CLCN5 CREB3L4 HK3 CD1D CALD1 ZCRB1 DAZAP2 MBP CTSD PNOC HIVEP2 COL5A3 ATP10D TCL1A TYRO3 VNN2 SPP1 ATP5MG CLEC4A LRP1 CD63 CAPZA1 GLIPR1 ITIH2 CD3G CD3E PTGS2 NFKBIA CCL3L1 ATP6V1B2 RGS1 PSAT1 CXCR4 CHST12 GIPR LAMP3 HELLS MARCO KLRF1 IL12A PTGS1 PILRA TREM1 TNFRSF10C SEC14L1 HAVCR1 DUSP14 CCL13 GPR183 CSF1 CCL23 CD69 BTN2A2 RPS9 COX7A2L HLA-DMB BTN3A2 LGMN IL17RE PQBP1 FPR1 HRH1 DDX55 DOCK9 KIR2DS5 SETD7 IGF2 ARHGAP10 SRA1 CTPS1 SOX5 HAPLN3 DUSP6 RETNLB C3AR1 DOC2B MAK DYNLL1 PLAU COL4A1 MAN1B1 CYP27A1 PRC1 RRP12 PTGES2 PSAP CDC5L IL21R ZEB2 GPSM3 CMKLR1 KIR3DL1 TXNIP ITGA2B CD70 ELMO2 WIPF1 DPP4 MYC TRIB2 RAB38 KRT23 LIME1 KLRC1 ITGAM OGT ADAM28 PGGHG BASP1 AHCYL1 CCL21 CD96 DLC1 APOL3 CSF1R ABHD3 CLEC4C NUCB2 IRAG2 COL4A4 CASP5 KRT86 GREM2 RYR1 FZR1 PSMC4 CRTC2 CFP ADGRE3 SKAP1 CA2 IGFBP5 CDA TNFRSF6B THBD CTSZ TAGAP BMI1 CARD8 FSTL1 CASP3 MNDA FOSL1 S100A9 CTBS ARHGAP15 CSE1L C5AR2 NOS2 CXCL1 ADAMTS3 HDC C2CD4B NOTCH3 CLEC1A FBXO30 MPZL1 CSRP2 S100A4 CLEC9A TNFRSF11A ARHGAP25 CD68 C2CD4A CD72 DEPDC5
